Paper: PMC5851598
Gene lists read by software from the paper's tables and supplementary files (Rummagene). Names were converted to human gene symbols, whatever the organism studied; row order is not kept.

Column: v1.xml-Table_1-Gene
Genes (29): BLM, ERCC8, FAAP24, FANCA, FANCC, FEN1, GTF2H1, LIG4, MGMT, MMS19, NEIL1, NEIL3, NTHL1, PARP3, PCNA, PMS1, POLB, POLH, POLL, PRKDC, RAD17, RAD54L, RAD9A, RECQL, REV1, RPA1, UBE2B, WRN, XAB2
